Paper: PMC10805497
Source: Rummagene, which extracts columns of genes from supplementary tables. Genes are given as human symbols even where the study used another organism, and not in the table's order.

Column: JCMM-28-e18043.nxml-TABLE_2-MCC
Genes (10): AR TP53 BMI1 CXCL8 CCND1 CDK4 SIRT1 SRC EZH2 TERT

Column: JCMM-28-e18043.nxml-TABLE_2-MNC; JCMM-28-e18043.nxml-TABLE_2-Degree; JCMM-28-e18043.nxml-TABLE_2-Closeness; JCMM-28-e18043.nxml-TABLE_2-Radiality; JCMM-28-e18043.nxml-TABLE_2-EPC
Genes (10): CCND1 SRC TP53 SIRT1 CXCL8 MAPK14 SP1 AR EZH2 CDK4

Column: JCMM-28-e18043.nxml-TABLE_3-Gene_symbol
Genes (8): SRC SIRT1 EZH2 AR CXCL8 CDK4 CCND1 TP53

Column: JCMM-28-e18043-s001.docx-0-Gene
Genes (66): RSL1D1 EZH2 OTX2 SOCS1 CBX8 MAPKAPK5 UBTD1 LIMK1 MAP2K3 BCL6 VENTX IGFBP5 SRC MVK MATK AXL MAP2K6 ATF7IP XAF1 ASPH TXN CCND1 MAP2K1 MECP2 AAK1 PNPT1 MAGOHB SPIN1 EPHA3 TLR3 SIRT1 AR HMGB1 IGFBP1 GATA4 TXNIP KDM4A NTN4 KSR2 SENP7 BLK HIVEP1 BAG3 BMI1 SORBS2 TP53 TERF2 MAPK14 ZNF148 TERT IRF5 SP1 WWP1 SFN ENDOG PIM1 CDK4 IRF7 NEK4 TP63 DEK DHCR24 PBRM1 ASF1A PDZD2 CXCL8
